Gene lists read by software from the paper's tables and supplementary files (Rummagene). Names were converted to human gene symbols, whatever the organism studied; row order is not kept.

Genes (5): DCT GAPDH MITF TYR TYRP1
Column: ijms-20-02081.nxml--Name
Caption: was conducted as previously reported. The primers (Bioneer, Seoul, Korea) used are listed in **Table 1**  Sequences of primers (mouse) used in semi-quantitative RT-PCRMITFReverseTYRTYRP1TYRP2GAPDH

Paper: PMC6540014
